Paper: PMC5517520 (part 59 of 64)
Source: Rummagene, which extracts columns of genes from supplementary tables. Genes are given as human symbols even where the study used another organism, and not in the table's order.

Column: 41598_2017_5960_MOESM3_ESM.xlsx-Supplementary_Table_3-Unnamed_231
Caption: kinase substrates from PhosphoSitePlus6, we generated high, medium and low stringency consensus motifs for **3**  Supplementary Table 3
Genes (72): MAP3K5, SLC25A46, SPAG1, PRR35, CALD1, RIPOR2, MED1, MICALL1, ADGRG3, UBE2E1, IL6ST, CHD5, EPS8L1, ADGRG4, BRD3, FYN, BRD2, RTL3, RASA3, ELOVL5, SCYL1, GRIA1, RBMY1B, RNF166, CC2D1B, GARRE1, SCN4A, TOP3A, ACAT2, RBMY1C, LZTS3, SHANK1, IMMT, PPIAL4G, CACNA1A, SCAP, CFDP1, PPIAL4A, UBE2E2, RBMY1F, NOL7, TAF4, TNRC6C, MAP2K1, SRRM2, SKOR1, SCN1A, PPIAL4C, IRS4, NFRKB, PPIAL4E, UBE2E3, KMT2E, PPIAL4F, C16orf78, LRTM3, SLC35F2, GPATCH8, PPIAL4D, WNT9A, UBE2O, DESI1, EIF3E, C8orf33, DLC1, MAGEL2, APOA5, SRRM4, YWHAH, CMYA5, OPA1, MUC17

Column: 41598_2017_5960_MOESM3_ESM.xlsx-Supplementary_Table_3-Unnamed_232
Caption: kinase substrates from PhosphoSitePlus6, we generated high, medium and low stringency consensus motifs for **3**  Supplementary Table 3
Genes (297): CNNM1, ALPK2, ARHGEF2, DMTN, ZFP28, NEK8, MAP3K12, CLCN1, IRX4, MYL9, RSPH3, PAK6, UTP20, SRRM2, ANO9, BECN1, ANK3, TRIO, PLCB1, NEB, CEP131, H1-4, CCPG1, PPHLN1, LCORL, MTHFD1L, ADGRG3, PNISR, BDP1, SPATA2, ASTN1, BTBD7, ITGA3, EP400, CTNNB1, CECR2, TESK2, TMC3, ARL6IP4, SERPINB10, KCNK10, DAPK2, EMSY, H2AC25, AKNA, CCDC177, CCDC144A, CACNA1H, KDM4C, ZC3H3, ZSCAN10, SPAG5, TPH2, LIMK2, ITGB5, CLASP2, HPSE, ZFYVE27, HACL1, PPP1R21, ESS2, LYRM2, ZRANB2, H2AC18, GNL3, TESC, DNAH11, SAMD4B, CFAP54, GALNT12, PAK4, ZNF367, ABCB5, RAN, FANCD2, PRPF38B, SLC5A1, GLI2, APOB, SLAMF1, MUC16, HTRA3, TAF1C, SYNE1, ALK, CCDC61, TMEM80, TSC22D2, XPO4, H2AC6, EEF1G, HSPA8, JMJD1C, CD163, SOWAHB, CSPG4, EFNA3, HCN4, SCNN1A, MYH3, DZANK1, ABCA12, TRIM26, PER2, PLCL2, ARL13B, RAB43, PHRF1, MYL12B, TASOR2, SH3BP1, DTNA, ARHGAP22, TRRAP, TNS1, PIF1, SETDB1, SCAF4, INCENP, GZF1, BRWD1, DOCK10, ESR1, TRO, H2AC7, CKMT1A, CLASRP, KAT7, COL6A2, LAMA3, NKX1-1, PUM3, LRRC41, AMOTL1, H2AC21, PDE4A, KDM2B, TENM3, MAD2L1BP, TTN, GLI1, SLC15A2, MYL12A, BPTF, TAL1, LPAR3, AKAP10, PXN, IFRD2, GOLGA1, BIN2, CCDC107, DONSON, SCAF1, SFTA2, ZNF787, AK9, MFSD6L, GLYAT, ESYT1, NKAPL, ADAMTS1, HCN2, LIX1L, FEN1, CCAR1, MYL11, RGL1, RNF40, ITPRIP, KLHL17, THPO, ADGRL1, ZNF185, USE1, SPTA1, MDP1, ZFP91, RBM6, ANAPC7, H2AX, RBM15, SCAF11, CDC6, LIG1, KDM5B, SFSWAP, ABR, GPR18, TIPIN, TRIM6-TRIM34, FGD5, KIF2B, DYNC2I1, EMC1, CDV3, PDE3A, ABI3BP, FAM133A, MINDY1, CCDC180, HMCN1, STMN2, CHD1, YEATS2, SLFN5, MED30, NOS2, NOS1, ZC3H13, PHACTR2, CYTIP, TRAPPC8, H2AC14, MED17, AGBL5, HSPB1, LTB4R2, SPATA31E1, MBD4, ZCWPW1, P3H1, SRSF7, ZC3HAV1, RFX7, ENTREP3, ARMC5, APBA1, CEP192, SYNJ1, H2AC11, SUSD3, ADGRV1, ZNF721, RERE, CHRNA5, FAM186A, SRRM1, IFRD1, CDK12, PAK5, WDR20, ELP1, FOXJ3, AADAC, DYRK2, C6orf15, SYNGAP1, MARF1, RBM39, H2AC4, SEC61A1, NFYC, H2AJ, SKI, UXS1, MTHFD1, LAMB2, MTX1, H2AC20, DAAM1, STAT1, SRRM5, CTNND1, SBSPON, SRSF6, CYP4B1, LRRC42, WASHC2C, H2AC12, TOGARAM2, PPP1R13B, ALDH1A2, TCAIM, RAPGEF6, NCAN, CACNA1G, ABCA4, SPECC1, MAZ, CLTC, NKX2-5, ACVR1C, USP4, SRSF4, LIMK1, CEP128, BICDL2, DRC7, SETD1A, CWC22, PARP14, PTPRG, PRDM11, ICA1, BRD10, RSRC2

Column: 41598_2017_5960_MOESM3_ESM.xlsx-Supplementary_Table_3-Unnamed_233
Caption: kinase substrates from PhosphoSitePlus6, we generated high, medium and low stringency consensus motifs for **3**  Supplementary Table 3
Genes (10): FOXD1, TTLL5, TCF3, BAD, MSH3, IRS1, PAK5, ADCYAP1, SOWAHA, GATA1

Column: 41598_2017_5960_MOESM3_ESM.xlsx-Supplementary_Table_3-Unnamed_234
Caption: kinase substrates from PhosphoSitePlus6, we generated high, medium and low stringency consensus motifs for **3**  Supplementary Table 3
Genes (9): SMOC2, PACSIN1, MSH4, PGR, AR, LIMK1, LIMK2, MDM2, NR3C1

Column: 41598_2017_5960_MOESM3_ESM.xlsx-Supplementary_Table_3-Unnamed_235
Caption: kinase substrates from PhosphoSitePlus6, we generated high, medium and low stringency consensus motifs for **3**  Supplementary Table 3
Genes (6): PDX1, EEF1A2, GYS1, PASK, NOTCH1, EEF1A1

Column: 41598_2017_5960_MOESM3_ESM.xlsx-Supplementary_Table_3-Unnamed_236
Caption: kinase substrates from PhosphoSitePlus6, we generated high, medium and low stringency consensus motifs for **3**  Supplementary Table 3
Genes (13): H3C1, JUN, H3C15, JUND, HERC1, RTTN, GPSM2, H3-3A, IER5, PRDX1, H3-7, H3-5, H3-4

Column: 41598_2017_5960_MOESM3_ESM.xlsx-Supplementary_Table_3-Unnamed_237
Caption: kinase substrates from PhosphoSitePlus6, we generated high, medium and low stringency consensus motifs for **3**  Supplementary Table 3
Genes (5): PDGFRA, FYN, SRC, YES1, PDGFRB

Column: 41598_2017_5960_MOESM3_ESM.xlsx-Supplementary_Table_3-Unnamed_238
Caption: kinase substrates from PhosphoSitePlus6, we generated high, medium and low stringency consensus motifs for **3**  Supplementary Table 3
Genes (134): ABCE1, KRT73, SLC35F1, CCDC14, REL, KRT6A, KRT4, CLDN23, SMARCA5, PRMT1, RBCK1, LIMK1, CSPG4, PAPOLB, APOB, SCN8A, LYST, MAP4K4, ZC3H7A, LRP12, MTCL2, TNR, NIPSNAP3A, KRT72, ZFP69, ZNF768, CMYA5, ZFYVE9, RB1, NDNF, PHKA1, THOC5, ADGRG7, RFWD3, TTN, SCAMP3, SPDL1, ALDH1L1, HNRNPA1, KRT75, ALDH1L2, ANAPC1, ADAMTSL1, ALG9, ZDBF2, MANEA, RASA3, TMEM132E, TNK2, PHF1, SLC5A7, RBM10, MINK1, NBAS, PTPRO, STPG2, P4HB, CTSZ, KRT3, CDK5RAP2, ENPP4, TOX2, KRT5, DST, TENT4A, KRT2, IRS1, SAXO4, AGPS, FIGNL2, SCN3A, FMO5, CAPN13, NCK2, GLS, MCCC1, PTK2, TRPC1, GALNT7, MCF2L, DIS3, DOCK10, PDGFRB, GGCT, CAPN1, OBSCN, MAP3K14, PTPRA, ANK2, TOP2A, NIPSNAP3B, NEDD1, KRT6B, HEPHL1, NAA11, ING4, FOLH1, POLR1E, DPP4, CREB3L2, HECTD4, TASOR, TLR5, SERPIND1, CHCHD3, PSMC1, TOP2B, MTPN, CCR9, ITGB1BP1, EIF2AK1, KRT7, PEF1, TRIM58, DNAAF6, CHEK1, SCN11A, ACSS1, EEF2K, KRT6C, ZSCAN21, KCNA3, KRT77, ANKRD11, EML5, TPP2, ZNF594, GPR25, CACNA2D2, JMJD1C, OPLAH, CBX7, SCN5A, ARFIP2

Column: 41598_2017_5960_MOESM3_ESM.xlsx-Supplementary_Table_3-Unnamed_243
Caption: kinase substrates from PhosphoSitePlus6, we generated high, medium and low stringency consensus motifs for **3**  Supplementary Table 3
Genes (18): SGK3, PKN1, SGK2, MAGI2, NEBL, PRKCD, DLC1, PRKCZ, AKT1, AKT2, PKN3, BRAF, MUC16, PRKCI, PKN2, SGK1, ARHGAP27, IFRD2

Column: 41598_2017_5960_MOESM3_ESM.xlsx-Supplementary_Table_3-Unnamed_247
Caption: kinase substrates from PhosphoSitePlus6, we generated high, medium and low stringency consensus motifs for **3**  Supplementary Table 3
Genes (580): SYNE2, SCN10A, PCDHB6, RASGEF1A, COPS7B, PKD1, SUSD1, PPP1R12A, DIRAS1, SQOR, TLN2, PCDHB13, NLRP12, NUP214, AIFM1, COL25A1, MAP3K2, NDST1, SCN3A, DGKZ, CYP11B2, CTPS1, NUDCD3, NSRP1, DNAH17, TTC28, COX18, GOLGA8K, ATOX1, SLC41A3, LHPP, CCSAP, ASAP1, NOC4L, HERC1, ABO, MTSS2, SLC4A3, INHBA, LRRC10B, PARD6B, GMEB2, LYSMD1, NEO1, ALPK2, NAV1, LIM2, SLC4A4, RYR1, PYGB, PRDM15, HDC, ARPC2, ULK3, GNE, CDC42BPG, RPA1, CRAMP1, CFAP46, LRRC4, GRSF1, PCDHB3, MSANTD2, OTUD7B, COP1, CHD3, WWC2, HNF1A, ADNP, OBSCN, TRMT13, ZFHX3, SLC52A3, VAV2, PFKP, TOE1, FAT2, BAG1, SCN9A, LYST, UBR5, TEX101, RBM6, TNIP3, KDM2A, RIMS1, CCDC180, ABCD3, PLCH2, SLC46A3, AMTN, DIDO1, SRRM1, BAG6, TCEA2, CCT8, TGM1, CNTN4, GRM2, PYCR1, DDAH1, ARPC1A, PRRT2, POU4F3, SLC25A19, RUSC1, SPAG1, SH3YL1, PTPN20, CROCC2, REV3L, ASXL2, PATJ, PCDHB16, PCDHB7, RING1, LETMD1, HEATR3, ZNF230, SF3A2, CWF19L1, KRT2, KIAA1328, MTA1, GRM5, GAP43, FLOT1, SOX2, ANK2, LNX1, CAPN7, ATM, KLF7, DNAJC10, CCDC68, BTBD7, RGS22, SCN8A, SVIL, MEPCE, SFT2D2, ARHGAP20, PHKG2, PPIP5K2, MAML2, SLC12A2, DNAJB1, ARMC8, C19orf47, MAST2, AXIN2, ZBP1, SIRPA, SPTY2D1, EMX1, PIK3C2A, MYO1G, CCDC27, STK24, DNAH9, CCDC171, KNSTRN, KANSL1L, SCN1A, NCAPD3, SZT2, RAB11FIP3, MLC1, ITPR3, PROSER2, SLC9B1, STMN3, ZNF124, OR10V1, PRKCI, EML1, RFX6, SRCIN1, NAPRT, TNS1, LRBA, ANKRD36, DCC, EMSY, EBF2, HELLS, KHNYN, DSE, C19orf53, PPIP5K1, APPL1, TSLP, SH3RF3, MYOCD, MTMR14, ALDH1A3, ZBTB21, SHC2, CEP120, CDH5, STXBP2, SLC16A9, OR10D3, SHPRH, TTN, ZNF155, CEP83, SLC35F5, ATP9A, TRIM77, NNT, OR2M2, RASSF2, AKAP8L, ASH1L, SUGP2, ITIH6, NIN, EEF2K, RYR2, PCDHB11, CCDC86, NOC3L, TBX21, EPRS1, TRIO, CCDC28A, NGDN, PKD1L2, DNAH11, COG4, C15orf62, SLC4A7, SHROOM3, GOLGA8T, HOOK1, RBM15, PCDHB1, CYP11B1, FBXO6, SLC5A12, RABIF, NSUN6, RBM15B, NUBP2, MYLK2, SMC6, CCDC102B, PKM, ERMAP, SCN5A, WDR72, PCM1, FBXO41, CASP10, ZNF251, CPA4, ARFGEF3, FRAS1, RADX, PLCG2, AHNAK, NFKBIZ, ABCA7, RUBCNL, CIT, GOLGA8J, XIRP1, PCDHB4, KIFC2, SLC30A1, SLC12A9, ABCC12, CCDC158, WIZ, ZFP62, CDH9, PCDHB9, VWA5B2, ARHGAP30, ANKRD28, ALG11, TRIM50, PLK5, RSL1D1, PCDHB5, TALDO1, SFSWAP, SRPRA, MAP4K3, MUC6, CTPS2, ZNF225, LRRC45, METTL18, CHRNB2, ASB3, MUC16, SMG6, EFR3B, CKAP5, TRIM16, MIIP, PSMG2, KIF18B, ZNF395, MFF, NCKAP1, PIGN, KIF22, CBL, RBM14, ITGA10, SCN2A, PHKA1, PKP2, SASH1, HMCN1, MAN1B1, CREBBP, PEX26, OR4N4, UNKL, HNF1B, NHSL3, TOM1, FBXO9, ETS2, TPR, TNRC6C, RYR3, SCN4A, PSMC2, DCHS1, PRSS36, DNAJC9, PRPF4, ANKRD65, RGS9BP, SH2D5, ACAP2, ACSL6, PDGFRA, ZC3H7A, LEMD3, HERPUD2, PYCR2, ATG4D, LRP4, TNC, GRIA4, CALD1, PMS1, MAGI3, KRT8, SRPK2, AVP, UBR4, TMCO4, ZNF705G, MAPT, TMEM132D, ROBO3, YEATS2, KRT1, CHD4, PCDHB2, NDUFAF5, NRGN, DNAH6, IL18BP, ANK3, PFKL, NLGN4Y, FMO1, MROH7, SLC16A1, CEP350, PGF, SLC41A1, DDX4, PKHD1L1, KIF24, KALRN, BLTP3B, RASIP1, RBBP6, RBM43, ARHGAP25, CPD, SLC17A1, WDR47, EEA1, SPAG9, ABL2, EIF2S1, C2CD3, SLC17A8, TXNL4B, SOX1, HIPK1, UBN1, MYH10, TLE2, NLGN4X, LDHC, HGSNAT, MSANTD3, TGFBR2, ZNF221, AKAP3, GLCE, MYH14, TTK, RORB, TRIOBP, PSMG1, DPP8, KDM4A, DNAH2, LMBR1L, FARSB, MTCL2, TNNT3, ALDH18A1, MAP7D3, PCDHB12, HK3, FAM47B, POLR2B, KIAA1549, PIR, FLG, FAM47C, NUDT3, SETD2, PRKAG3, ZMYND15, HECTD4, PLAAT5, ANKRD52, MDN1, WWC1, OR52B4, MKNK2, CRTC2, ENTREP1, TSC2, FANCM, PLXNA4, TSKS, EPS8, ELAPOR2, OR1Q1, CNGA1, BOD1L1, ZNF223, CPAMD8, HTT, IFI44L, METTL25B, CXorf66, RHAG, HOXD11, POLR3B, RAB17, CCDC170, DMXL1, GATB, NLGN3, TMTC3, SLC17A7, DCLK1, PLCE1, GOLGA8H, MAP3K7, ROBO4, CDC42BPB, SIN3B, OR7G2, GCNA, RAB3IL1, FSIP2, AGFG2, QRICH2, TASP1, SLC44A2, AGRN, SLC39A7, SHROOM2, DEAF1, PYGM, EPHB4, MED12L, PCDHB8, PLIN2, TAGAP, SHROOM1, FAM194C, PCDHB14, OVOL2, SPEN, SLC14A2, INAFM1, CILP2, CD33, TMEM200A, ZNF222, RIF1, ZNF445, DENND4B, AFM, LLPH, DIRAS2, GRM8, PJVK, PCDH8, MUC17, PHF2, UACA, TCF7L1, PHACTR4, PLA2G4F, COG1, DKK3, IFI27L2, ARRB2, PHKG1, VPS51, LRRD1, DHDH, SPEF2, STMN2, GPR12, CLSTN1, FTCD, TEP1, DST, PI4KB, MAGEF1, DNAJC11, EIF4G1, SLC41A2, PKD1L3, FANCD2, CDK15, CNR2, WNT7B, SPEG, STX19, USP34, IFI6, FRMPD2, ABCA1, HMCN2, SUPT20H, FRMPD3, FAM222A, SYDE1, PYGL, TMEM131, MYOM1, C2CD2, DNAH14, AOPEP, VENTX, CLDN11, NLGN1, LMNB1, DNAJC6, MYO9A, TDRD5, NAV3, PODXL, TUBGCP4, TMEM201, ZNF638, DDN, PCSK9, OR1L1

Column: 41598_2017_5960_MOESM3_ESM.xlsx-Supplementary_Table_3-Unnamed_249
Caption: kinase substrates from PhosphoSitePlus6, we generated high, medium and low stringency consensus motifs for **3**  Supplementary Table 3
Genes (26): TPM1, CGN, NOP56, FREM3, CFAP70, MUC16, XYLT1, ERCC5, TREH, TOPAZ1, PIK3R1, TPM3, C4BPB, N4BP1, NPIPA8, SNX21, ITPR1, TAF1D, RPS6KB2, NPIPA7, RPS6KB1, ACOXL, GATD1, BIVM-ERCC5, SLC35G2, VAV3

Column: 41598_2017_5960_MOESM3_ESM.xlsx-Supplementary_Table_3-Unnamed_252
Caption: kinase substrates from PhosphoSitePlus6, we generated high, medium and low stringency consensus motifs for **3**  Supplementary Table 3
Genes (212): SIPA1L1, ACBD7, BOD1L1, UBASH3A, PRDM2, KIF3B, SEZ6L2, NEXMIF, CLIP2, IRS2, UACA, BLTP1, INCENP, BICRA, SHROOM2, CAMK2B, ADAM30, AARS2, XRRA1, DPYSL3, SERAC1, BRME1, SMG1, ARID1B, USP24, JCAD, ZFHX2, CLASP1, REPS1, ILDR1, CDK13, RASL12, NFKB1, ATAD5, BCR, CXCR4, HMCN1, SMCHD1, NUFIP1, PNISR, ICE2, ALOX12, LIMA1, ALS2, FAM186A, SREK1IP1, CASR, LIMS2, GRIN1, U2SURP, CGNL1, ZNF638, EIF2AK3, SRRM2, PPIG, AP3D1, AURKAIP1, DCLK2, LARP7, ZSCAN29, FRMD7, PDE11A, SLF1, RPN1, PRPF40A, ZC3H13, TTLL11, BAZ2A, PLCH1, ATRX, SRRM1, IQGAP3, ESPN, EIF4ENIF1, CLN3, MYCBP2, FRS2, KIF14, GAL3ST4, PARD3B, GANC, NKAP, LIG3, CHD9, POU5F1B, BDP1, KANK1, E2F1, TTC39B, KMT2A, HOXD4, MAST2, TPD52L2, GC, RBL2, GEMIN5, JADE1, TUT4, JARID2, ZFC3H1, PNN, BRWD3, CACNA1G, CCNB2, KDM6B, TRPC1, RBM44, NEMF, CLASRP, CHERP, ERCC5, HYDIN, PPP1R16A, ARID1A, ERI2, ERICH6B, RPS6KA2, NYX, SH3PXD2A, VPS50, SETD2, CCSER1, FBXO11, ALKBH1, MINK1, SLC5A4, CEP57, ZSWIM8, NEUROG3, CCNL2, STAT5A, RBM15B, CNTROB, PARP9, PLEC, PIF1, SPDYA, EPB42, SPEF2, RSRC1, MIS18A, TECPR2, ZCCHC10, USP43, CCDC170, MAPK8IP2, NKTR, ITIH6, TRIM22, DOCK10, TTBK1, SRRM4, USP19, AMBRA1, ATXN2L, WNK4, DCST1, TMEM232, CYP26B1, PLEKHG4B, CENPU, FOCAD, ATP8B2, PKD2L2, MYOM1, MPPE1, NHSL3, IRS1, ALDH18A1, SYNGAP1, DENND4C, GMPPB, RPS27A, PRKDC, MSS51, STK3, ACSM6, ITPKB, FAM133B, TMEM237, SEC16B, ADGRG7, ZSCAN32, RPL17-C18orf32, ANKRD17, PROSER1, UBR4, MAP7D3, ZFYVE28, ZCCHC3, SHANK1, ALOX12B, IMP3, PACS2, CARMIL1, PPP1R15B, STAT5B, FHIP1B, MGA, INTS2, ASH1L, BAD, CBX2, PLEKHG1, GLIS3, C10orf71, RANBP2, DCDC2B, ZFP36L2, MYO15A, HMGCR, RNF10

Column: 41598_2017_5960_MOESM3_ESM.xlsx-Supplementary_Table_3-Unnamed_253
Caption: kinase substrates from PhosphoSitePlus6, we generated high, medium and low stringency consensus motifs for **3**  Supplementary Table 3
Genes (651): POU2AF1, PDE10A, TASOR2, DOK6, PHRF1, H2AC25, MARK2, LAMB4, DVL2, SPON1, PRELID3A, GPHRA, GPAM, PHF6, PPP2R5D, TMEM40, EIF4B, FHDC1, DNAH3, NR2C1, PRPF38B, DNMT3B, ELOF1, LRRC32, GAP43, FLRT2, APTX, TMEM184A, ASXL3, CLIC6, OXR1, MUC17, EPN2, PPM1E, TBC1D14, CECR2, NR0B2, ARHGEF1, PHF20, COL20A1, STAMBP, DACH1, CACNB1, ZMYND12, JCAD, AP1B1, CARF, TRANK1, PCDH12, EXOSC2, CARMIL3, METTL13, TMEM91, BCOR, ARK2N, RNF20, NEURL4, TBX3, FRMD4A, PIM2, HSF2, DSG4, SCN5A, SETD6, TSPOAP1, GORASP1, PRRC2A, CENPE, DGKI, KCNH1, TRPM7, ZBTB11, CRYZ, EP300, CCDC83, OBSCN, CD55, NIFK, ALKBH5, PIP5K1C, TTBK2, NCF1, CACNA1G, HIVEP2, OTOG, ANKRD11, SPTBN2, NVL, SMC5, CFAP70, TMEM63C, TJP3, TONSL, FRZB, ROR1, ANKRD34A, IRF2BPL, IL16, HIPK1, GSE1, HIVEP3, H2AX, BMP6, TMEM200C, NSD1, MUC16, PMFBP1, AZI2, ZNF407, NOLC1, DPYSL2, TASOR, SRP68, MTMR2, HUWE1, MESP2, LMNTD1, RAP1A, NPAT, SHPK, IER2, FAM221B, ENTREP3, SH2D3C, RP1L1, NTS, CCDC171, RASIP1, SAMD15, HEATR9, DCTN1, NHSL1, HPS4, GPR162, TMPRSS13, AOPEP, ZFP28, RFTN1, MUC3B, PDSS2, RAB11FIP2, COMMD9, FSCB, ADRA1B, NEDD1, TMEM201, TMX2, FNBP4, INMT, ASXL2, USP1, PELI3, KLF13, BAP1, BTBD9, SLC22A11, RASAL3, DCAF8, SLC25A18, LONRF3, UBR5, HPS3, SUPT20H, CFAP57, PTPN13, OSGIN1, ASAP1, TTLL6, TRPM4, DENND4A, ROBO4, POM121, CCDC80, IRAK4, RCSD1, BOD1L1, COL27A1, MUC19, HAUS8, POLG, AHCYL2, SCAF11, ACTL10, RRBP1, IRGQ, UNC80, GPHRB, YME1L1, TRIM67, CGN, FNDC1, TNFRSF8, TSC2, MXRA5, ALPK2, MUC4, LMNB2, ANKRD13B, SEMA6D, HNRNPA1L2, KIDINS220, CYP27C1, CASP5, TMC2, CCDC110, BAHCC1, ADGB, ACADS, ATM, DEPDC1, TMEM131, ZBTB41, MAN2A1, RBM10, SAMM50, NHSL2, TEX13D, POM121C, CUX2, H2AC18, CEP55, POC1B, MMP14, AGFG1, IRS1, RNLS, CWF19L1, FERMT3, H2AB2, HIPK3, ACTN1, PLEKHA5, MYO16, JPH1, OR8B4, AHCYL1, BAD, XAF1, TRA2A, RASGEF1A, FAAH, RAP2A, AGAP9, TRPV1, HMCN1, UGT1A1, SZT2, CCDC157, FZR1, MYO1C, SHTN1, NUB1, HOXA9, RBM3, NUDC, IQCE, PIERCE2, SLC9A2, FLOT1, STAB1, ZFR, H2AC1, DAGLA, CC2D2A, MRPS17, DCLRE1B, AFG2A, PEX5L, CFAP251, WDFY3, SEC16A, SERPINF2, CIROZ, MYO18A, H2AC20, KIN, MYRIP, PRR5L, DGCR8, ATP8B4, SGCB, ZP2, MED12L, SLC22A4, HYDIN, FASTKD1, RIN3, ASH2L, RASAL2, HCRT, MLXIPL, PRRC2C, DMP1, MCC, ARHGEF6, MLLT3, GRIPAP1, ACAP1, NUP88, RASEF, SPTBN1, WNK3, SPECC1L, MARK3, ANKRD34C, RNF169, MYO9A, H2AJ, SPRED1, AP2B1, RAB11FIP3, SPATS1, CLASP1, DNAJB12, SGTA, RFX3, MMADHC, RBM22, ADGRL2, SPN, MUC5B, SYT16, HNRNPUL2, ADAT1, ZNF827, NPHS2, MYT1L, GRIK4, IRAG1, ZNF469, HES2, PALLD, ACTN2, AARS2, EEFSEC, ONECUT1, HLA-B, PTGIS, SLC39A7, KIF26B, RPRD1B, SLC12A8, JPH4, SYTL5, PKD1L2, AOAH, FRMD4B, RAP1B, TNRC6B, PRR36, ARHGAP21, ABCB7, ZFP36L2, OR10R2, HNRNPA1, HOOK2, PCIF1, NETO1, PRLHR, PLA2G4D, AGRN, GEN1, TMEM200A, MEX3A, PABIR2, C19orf38, FBRSL1, GDF7, ZNF628, NUTM2F, RAP2C, MUC22, ATRX, TTLL5, SHISA9, TET1, AKAP5, HIRA, FKBP6, CFAP65, SALL1, PPP1R13L, DNAH1, TRPM1, PRDM14, MACF1, MAPK8IP1, ZC3H7B, CEP68, MAGI1, COL26A1, ARHGEF38, GAA, NT5C1A, NOS1, STH, MEI4, ZFC3H1, CELSR3, DIP2B, MSI1, C19orf44, MRTFB, IRS2, DYNC1I1, BTNL2, MUC3A, LZTS3, ZSCAN10, ARHGEF37, ZFYVE26, PEX1, FAM78B, NIPA2, SYCE2, SOX7, EPPK1, TRARG1, NRROS, CHD7, ADAM9, ZNF8, MAP1B, PRSS50, GGA3, PRDM16, LMO7, IREB2, ACD, PTX3, TTN, TIA1, NFRKB, LOC102724428, SIK1, SMURF1, KIF18A, ATXN3, THAP5, ARHGEF18, DENND2B, SHANK1, SAGE1, BLTP3B, H2AC6, GSTCD, SH3KBP1, GON4L, CPB1, CRYBG3, PASK, NR4A2, RYBP, RAP2B, HRH4, ARHGAP24, SNX19, SPTY2D1, TGM7, CTTNBP2NL, PKM, MICAL3, NPBWR2, PSTK, OR10X1, PRR32, CLCN2, PIM1, TPP1, GPR153, DVL1, UBQLN2, PLA2G4F, PBRM1, CLEC16A, MAPKAP1, CIRBP, RBM7, BRCA1, ANKRD30B, TULP1, ERICH6, SRRM4, BEST3, RUNDC3B, INTS1, PCED1B, JSRP1, DOCK4, GPR179, RECQL5, CRTC3, IFNL3, MYH7B, BNIP5, RSF1, GDF9, DBN1, SLC34A3, AXIN1, TOR4A, RBMXL1, DCD, RGS12, HLX, H2AB1, KIF4A, RABGEF1, ANAPC1, SLC39A5, SHANK3, CCDC61, SPECC1, PRPH, RASGRP4, PCDH17, FANCM, STAG3, UQCC2, RWDD4, SP8, HIVEP1, NCOA7, ZNF638, CD46, NSMCE3, NKTR, DOCK6, ZNF543, ZFAT, IL27RA, ADGRA3, DHX57, PLK4, ACTL8, SLC5A8, TRAPPC3, LILRA3, ZBTB33, DNAJB1, PRICKLE1, LRRC4B, UBASH3A, PSMC3, CCER2, HAUS1, USP45, ANKHD1-EIF4EBP3, PRKAG2, CDKN1A, RAB3D, MGA, TRMT5, USP2, MGAM2, SYNE1, RELA, PKD2, CENPO, ACAN, ACAD10, TM9SF2, WDR33, ZFAND6, SIX1, HERC1, PLD2, CCDC191, STBD1, GPR61, PRDM10, SPATA31D1, PLG, IQSEC1, SRRM2, CCDC170, KIAA1671, TP53, SELENON, RIMBP3B, SUN2, NAV3, NBEAL2, LILRB1, ZNF35, LATS1, NAPSA, ARID5B, KIF3C, COIL, RNF157, ABCC8, LMTK1, ARAP3, PRDM15, COL1A2, SLC25A26, BKGD, LRIG2, NUTM2G, INPPL1, DMBT1, SPTBN5, WASHC2C, RIPK4, AFAP1, ARHGAP23, HCFC2, KIAA1549L, TBX6, STARD8, SAP25, NLGN1, CES4A, CCP110, KIAA1217, POF1B, ITSN1, RP1, EPS15, MOGS, CEP170, SHANK2, LONP2, MUC5AC, METTL15, PODXL2, BLM, SLC35E1, ZMYM6, PPIC, C12orf56, SYNJ1, DST, PLEKHG3, H2AC21, DIS3L, LRRC61, FBXO32, N4BP2, MRTFA, SUN3, JPH2, OR13C4, SLC38A3, KCNH7, HMGXB3, RIMBP3, HS3ST6, DHRS12, EXD1

Column: 41598_2017_5960_MOESM3_ESM.xlsx-Supplementary_Table_3-Unnamed_254
Caption: kinase substrates from PhosphoSitePlus6, we generated high, medium and low stringency consensus motifs for **3**  Supplementary Table 3
Genes (117): FRMD6, PRICKLE3, CHERP, SPEM2, SMAD6, YY1AP1, TCOF1, ASH1L, LAT, DNMT3B, MUC21, HMBOX1, CDKN2AIP, TFE3, CHRNA4, RNF217, SRRM4, ASTN2, JPH2, KAZN, PJA1, IQSEC3, CUTA, ATRIP, TRIM28, BAD, TEX13D, FAM167A, MYO18B, SMIM29, TMEM40, BRAT1, BAG3, CHRM4, FBH1, IL1RAP, RHOV, CDSN, IRS1, DOCK1, ABCA2, BORCS6, ERICH6, ILKAP, TWIST1, LRRC7, WNK2, SST, RREB1, NSL1, IRS2, PRKRIP1, OLFML2A, RASA2, SRRM5, ABTB2, CCDC33, FUBP1, ZNF574, MYCT1, BCL11A, PRKCD, CRACDL, PITPNM2, HIVEP3, TNFRSF10A, PPP1R26, MED13L, UBR4, NSMCE2, ANK3, CCSER1, TCF20, TRA2A, RNF10, NDRG3, MDM2, ASCL2, BCL9L, NGF, ARID1A, MAST1, MN1, ARHGAP4, UNKL, PCDH9, ECEL1, NAA30, EEF2K, MYCN, PDZK1, C2CD4B, LAMTOR1, EIF4H, IGSF5, MAML3, CBFA2T3, SFPQ, SRRM3, KIF26A, ZNF469, DCAF15, BCLAF1, TMEM151B, ELF3, POP1, BAG6, CCNL2, ZBTB9, TSPOAP1, EPCAM, EMC3, PCSK6, SIK3, ASPSCR1, CCDC177, PRUNE2

Column: 41598_2017_5960_MOESM3_ESM.xlsx-Supplementary_Table_3-Unnamed_255
Caption: kinase substrates from PhosphoSitePlus6, we generated high, medium and low stringency consensus motifs for **3**  Supplementary Table 3
Genes (12): UFL1, PRKN, UBB, L1TD1, WDR45B, RHOT1, ITPRID2, PINK1, UBC, UBA52, FBXW11, RPS27A

Column: 41598_2017_5960_MOESM3_ESM.xlsx-Supplementary_Table_3-Unnamed_256
Caption: kinase substrates from PhosphoSitePlus6, we generated high, medium and low stringency consensus motifs for **3**  Supplementary Table 3
Genes (253): FGF13, ZMYM4, CUX1, ALOX12, FAM90A14, PRDM2, FSCB, MUC12, SON, OXGR1, KISS1, RAB3IP, KCNH7, SPEG, FAM133B, INO80, IWS1, PKD1, ADGRG1, KCNA6, MLX, AGAP2, BSN, SPATA31G1, BRSK1, AMBRA1, FIRRM, GSC, SPATA2, DOCK5, ITPKB, SIPA1L3, DYRK2, ZC3H18, SMARCAD1, FAM90A26, SACK1B, CEP85, SRSF7, C19orf53, STOX1, DENND5A, PHF14, PANK2, PLEC, GARIN5B, DMXL1, CHLSN, PPM1B, STK32C, PLEKHG1, GPR179, MAST2, EHBP1, SOWAHA, NFIB, HMCES, RNF225, USP24, TMEM132C, EGR2, CHD9, C9orf152, KDM6B, MAPK4, CDCA7L, FDX1, NPAS3, FAM90A23, NFATC4, SYCP3, SLA2, TTBK2, NCAN, ZCWPW1, RALGPS2, ZMAT5, BIRC6, CCPG1, XAB2, PRR35, BLOC1S3, NHSL3, STK39, RAD52, RB1CC1, KANK4, STRADB, WNK2, HMX2, PPIG, KMT2D, ZNF2, KIF13B, MAP1B, SPDYE4, IPCEF1, OXSR1, CLIP1, KDM4A, MAPRE2, EPG5, ZDBF2, LUZP1, ADM, CLASRP, DENND4C, ANKHD1, TBX15, OLIG2, SLC22A12, PDE3A, MYH7B, SRRM2, DHH, LRTM3, PIEZO2, CASKIN1, PCLO, PDE4A, MARF1, SHROOM1, SCAF1, SRC, URB2, HERC6, TBX6, KIAA0825, TMEM132D, OLFM4, TTLL11, MAPK8IP1, C16orf86, KCNJ16, MAP6, TULP4, CARMIL3, ZFP91, PCNT, CBX2, S1PR2, USP43, FHIP1B, FAM90A10, ACIN1, CCDC27, NRG2, FAM90A9, SH2D7, BRWD3, RAB11FIP1, UBASH3A, DNTTIP2, NEK10, CASP8, ELFN1, HOXD4, MTSS2, HIVEP3, FAM90A8, NKAPL, WDR62, FAM90A7, POLA1, LRRK1, OTOF, RNPS1, FAM90A1, IQSEC1, NOL6, TSPYL2, CARD14, BACH2, ENDOD1, SZT2, VAX2, CACNA1H, NAV2, GLIS3, SPECC1, VPS37A, CEP164, SPEM2, ASTL, KIAA1217, ZNF79, EPAS1, ATRX, TRPV5, KIAA0408, TMEM132B, CAPN15, ORC1, SOWAHB, RFX4, ARHGEF7, SRRM1, EIF2AK3, FKBP6, ATP7B, OTX2, ZNF106, XRCC5, MACC1, RBM15B, STOML2, PRRT4, TPPP, TSEN54, ESYT2, ARHGEF17, DCP1A, SRRM3, ARL6IP4, TRPV6, KIN, CCDC142, NDEL1, TRIO, CLK2, TTC14, GPR153, PITPNM2, RPS6KA2, FOXO4, DDX28, HLCS, FCHO2, HPS1, ATR, DGAT1, EPS8L1, TRIP12, EXOC3, NADK, LRRC61, SP140, KMT2B, MECP2, ZC3H3, CTNNA3, LYPD1, OSBPL11, CAMSAP3, PNN, KAT6B, SYT6, RUBCNL, MLLT3, PDILT, CHD8, PBRM1, SETD2

Column: 41598_2017_5960_MOESM3_ESM.xlsx-Supplementary_Table_3-Unnamed_258
Caption: kinase substrates from PhosphoSitePlus6, we generated high, medium and low stringency consensus motifs for **3**  Supplementary Table 3
Genes (254): MBTPS2, CLASRP, SON, NSD2, HDGFL2, TMCC2, PNN, SETD1A, FAM90A9, VAV2, MEIOSIN, MICAL3, CCNL2, ZSWIM8, FER1L6, RSRC2, OLFM4, LUC7L2, SRRM3, SIPA1L1, POU4F2, DGKZ, ZC3H18, SREK1, LZTS2, NKAP, ZC3H3, SYN2, DST, SORBS1, NBPF1, LIMA1, APOA5, SH2B2, TENT4A, JARID2, CERCAM, GJA5, RANBP10, GRAMD1A, PAK6, LRTM3, EZHIP, ATP10A, MAPRE2, BRPF3, SRSF6, SCAF8, COQ2, ARID1B, RPS6KA2, ATN1, SCAF1, P2RY1, SRRM4, RALGDS, ARHGAP33, EDC4, HEG1, BIRC6, NKX6-1, AFF3, ZRANB2, NHS, ACIN1, PPRC1, PHRF1, PNISR, PRP4K, TRA2A, TRIM24, SP4, CHD8, SFSWAP, EPHB6, ADD3, TNIK, SRSF4, MEX3A, SREBF2, MPRIP, BICRA, RNPS1, MTUS1, MDFI, ROBO4, CACNG8, CLK2, POU6F2, PHLPP2, ZNF106, SAFB, KCNMA1, PCF11, PXK, TSHZ3, THRAP3, ANAPC2, SALL2, SPRED3, IRAG2, FAM90A7, KMT2A, CNPY3, MAST2, ATRX, NAF1, AHCTF1, SHE, FAM90A26, XPC, GTF2IRD1, FCHO2, CABIN1, ZDHHC5, C1orf198, FAM90A1, SOX11, SLF2, HMGXB4, ADD2, JCAD, RBM27, PDZD2, SRSF7, FAM90A10, FAM193B, CLMP, LUC7L, NFE2L1, SRSF1, NKAPD1, NKTR, RGS12, FZD10, E2F4, CIRSR, AKAP10, SALL1, FAM90A23, CCNL1, PHLDB1, RNF126, TMC2, FAM90A8, SCAF4, CCNT2, CDK12, GJA1, DDX23, RREB1, NAA35, RLIM, ATR, HELZ, ANKS4B, RSRC1, KIF3C, LEMD2, HSPB7, GJA8, SRRM2, SRRM1, CHD9, SYDE1, DACH1, NR1D1, TTF1, ARHGAP32, TMEM40, PPIG, ADRM1, EIF4ENIF1, MAST3, CENPB, KLHL1, ZBTB4, AMBRA1, TMEM132E, LBR, DDX46, PRSS35, SGCZ, TNKS, ADD1, MLLT3, ARL6IP4, BRPF1, PWP1, RASGRF1, TRA2B, PRG4, CYFIP2, CHERP, CBX2, SRSF2, FAM90A14, SRRM5, ARGLU1, H2AC1, CYFIP1, OLIG2, DACT1, ZNF865, ATXN7, MAP3K11, PITPNM2, EPB41L3, BHLHE22, MCM4, CLOCK, ZRSR2, FAM227B, TNRC18, ZCCHC10, ERF, NOLC1, SRSF8, EHMT1, ARID3B, KCNN2, RAI1, NBEA, TRPV6, RSRP1, SERTAD4, TRPV5, MLLT6, CHD4, RBM39, ARHGEF17, MEX3B, MACF1, WNK1, PIEZO2, PRKD2, CCDC169, HOXD4, KLF4, BRD2, BCLAF1, ATXN7L1, BCL6B, SRSF5, ITPKB, AJAP1, CYS1, PRDM2, AFAP1, TPBG, KDM4B, RBM15B, CFAP97, SHANK1

Column: 41598_2017_5960_MOESM3_ESM.xlsx-Supplementary_Table_3-Unnamed_259
Caption: kinase substrates from PhosphoSitePlus6, we generated high, medium and low stringency consensus motifs for **3**  Supplementary Table 3
Genes (717): SREK1, KDM4B, NIPBL, ASPM, MAGEC1, CLPX, CNKSR3, THRAP3, MUC22, EHMT1, ACIN1, ITSN1, BNIP3, ARHGEF5, LENG8, SRRM5, PRDM2, CTCF, ZFPL1, LRP5, PHLPP2, HDGFL2, SOX11, ACACB, WWC2, SP8, PLEC, DENND2B, HSPB7, RIMS2, GJA3, MACF1, REV3L, ARHGAP32, SRRM4, NOLC1, BAHCC1, C1orf198, FREM1, CYS1, SPAG9, PLPP6, PROSER2, APOBR, GPR161, SRSF11, BPTF, NUP153, MYF6, NPHP4, KMT2A, ULK1, JADE3, HTR6, DCAF5, SHE, MVB12A, TMPRSS13, STOML2, TOPORS, SZT2, SLC1A3, ZAN, HTT, OSBP2, EXOC3L4, LCOR, LBR, TMEM181, FLG, CHERP, GBF1, AMOTL1, MECP2, CECR2, DNMT3B, CACNG8, SYN2, STAG1, C7, LRRC36, ATXN7, MAP3K1, NRDE2, APOOL, MFSD6L, CLMP, PNISR, TSHZ3, RNF111, RPS6KB2, CDSN, ARHGEF12, VCPIP1, PLEKHN1, RSRP1, MIDN, AGFG1, IKZF5, MED1, IQSEC3, SCAF4, CCPG1, SIPA1L1, CCNL1, IRF2BPL, ROBO4, ZNF592, MAGEL2, PHIP, NT5DC1, ANAPC16, ANK2, CD109, LZTS3, PRR13, RGS12, POU4F2, PATJ, UBTFL1, FAM124A, SRSF5, PRICKLE2, BCL6B, CLOCK, KIF3C, CENPC, PCLO, ADCY5, KCNA4, ZCCHC10, ATF7, CACTIN, RPS6KA2, CLK2, TERF2, CCDC190, EIF4B, LUC7L2, ASXL1, KDM4A, MUC2, SYNM, APBB3, FRMD4A, ZNF469, BHLHE22, ARHGAP44, CCDC61, KBTBD7, NOSTRIN, LRBA, MON2, WDR87, CHD4, PLEKHG3, NAV3, SETD1B, GMPR, SPEN, PCDH15, E2F6, PCIF1, RAI1, AFF4, NR2E3, EPB41L3, TMEM191C, KLF4, SERTAD4, TIAM2, SCN9A, VPS35L, TMEM184A, EDC4, DDX3Y, RBM39, DNHD1, CMYA5, C1orf116, ANKRD36, MPRIP, MEX3A, CACNG2, SYCP2, FAM174B, POGZ, NRG2, LSM14A, HLA-DQA2, MUC12, HIVEP2, MCPH1, TSHZ1, NKTR, ATXN7L2, MYO5A, ANKRD17, FOXG1, NAV2, CLASP2, ACACA, DSP, ZNF865, PRRT4, MLX, ZNF503, PUM2, TMEM39B, POLR3B, CHD9, TTC14, NAA35, UBR4, ERF, RSF1, NUFIP2, ZC3H6, IQCH, LTN1, FHOD3, TCF20, TFEB, TUBGCP4, CLASRP, GTF2IRD1, SLC9A7, EPHB6, LEMD2, SH2B1, SOX4, CDK11A, KCNK5, KIN, CC2D2A, NOL6, MCTP1, TLE1, DRG2, ESPN, HIRA, HIVEP1, POU6F2, UIMC1, DNMT1, SRSF1, USP24, SPATA31G1, SGO2, TP53I13, SHANK2, MARVELD2, AP4B1, WBP11, NPEPPS, PLEKHJ1, UBE2E1, OSBPL11, GJA10, PHF20L1, GTSE1, ATXN2, MUC5B, ARHGAP39, KBTBD6, SRRM1, LAMA5, SETD1A, SRSF3, MLLT1, L3MBTL2, PTGDR2, ANKS4B, CHMP4C, NKAP, BICRA, SON, TNKS, GATA3, DCDC2C, STT3B, UBN1, JUND, PPRC1, LCA5L, FBN1, ZRSR2, ZC3H3, PLEKHA5, CCNT2, CSMD1, FAM186A, CACNG4, DVL1, MN1, SH3TC1, SLCO4A1, FREM2, EPAS1, MAP3K14, CDC5L, MICAL2, NUMA1, HASPIN, SLITRK6, TMEM40, ARHGAP36, LUC7L, WDFY4, NKAPD1, HDAC9, OSGIN1, NOTCH1, KRT16, NFE2L1, MUC16, GTF2E2, REV1, MAPK15, GCFC2, L1TD1, ARID3B, SAFB, ATXN7L3, FAM193A, BRWD1, MTERF4, ZNF654, AMMECR1, TCHP, MYEOV, HPS1, NET1, BFSP2, AHNAK, SRSF6, ARID4B, CCNL2, NAF1, UBTF, WHRN, USP31, ZFHX3, GOLGA8B, SFSWAP, PRRC2A, CEP192, MUC3A, SRSF4, TPGS2, NCOR2, CERCAM, EIF3C, EML1, SRSF2, NOL4, CCDC116, ORAI1, SACK1D, LIMA1, EIF4G1, FBLL1, TMCC2, CEACAM21, XPC, SALL1, SELENOS, SPAG8, NYAP2, NID1, NR1D1, NEK3, TMEM131L, CSRNP1, RECQL5, APBA3, HSFY1, FADD, EIF3CL, BLM, OLIG1, PITPNM2, KRT5, HUWE1, RSRC1, MBD6, MYOG, LPA, APC, BRD2, RNPS1, ADAM15, DBF4, EXO1, WNK2, BAZ2B, TTBK1, RYR2, PHKA1, GPC1, ARHGAP21, OAZ1, PNN, MDFI, LONP1, ZC3H4, PPHLN1, NPAS1, CDKL1, KRT4, DDX46, JARID2, KANSL1, ROS1, PNMA8A, HLX, LUC7L3, AFF3, DIP2A, BDP1, KRT35, TMEM214, ASCC1, MUC4, SRSF10, SPRY2, HIVEP3, RLIM, PAPOLA, ZNF703, NRM, CCNT1, PDE4DIP, MIDEAS, HOXD9, GSK3A, DDX3X, RAD54L2, GPR179, BACH2, CBX2, ZNF302, TANC1, JCAD, FNBP4, DIP2B, KIAA0753, SBF2, CUL4B, MYOM3, FAM171A1, KRCC1, SLC38A10, PRR14, PCNX1, SRSF12, CTDP1, ARGLU1, RNF126, STAG2, DIP2C, WWC3, RBM27, FOXM1, AJM1, RANBP10, SCN3A, METTL14, ARL6IP4, LRP6, CLSPN, BRCA2, RBM15B, RBBP6, PPFIA2, IQCJ-SCHIP1, TRO, KLF12, PGR, SLF2, HNRNPA2B1, CCDC51, DRP2, CCSER2, TNN, TRA2A, BAZ2A, KMT2C, CYTIP, FSIP2, PARP15, MTX1, HLA-DQA1, ETV3, ARHGEF17, BAAT, FAM193B, E2F4, SREBF2, NCBP3, RALGDS, CYFIP2, KIAA0825, NKX6-1, IL1RAPL2, HIRIP3, RSL1D1, RYR3, MEIOSIN, MSS51, SRP68, SNRNP27, PLCE1, MUC3B, HRH4, OLFM4, ZC3H18, SCN1A, SH3RF2, FAM161A, ATOSB, PPP1R16B, NCOA7, PRDM1, MAST3, SLC5A3, CHAMP1, NRXN3, FHDC1, ARHGAP33, CEP350, LIN28B, FAM149A, NR3C2, RUSF1, MRPL52, PLEKHA4, PDE3A, GMPR2, ZGRF1, MUC19, SCAF1, NOP56, KIF3B, MICAL3, ESCO1, GCN1, VAX2, DDX23, MMS22L, ZMYND8, IRS4, H2AC1, FNIP2, GOLGA7B, APC2, ZBED3, RSRC2, HOXD13, ZBTB4, GARNL3, ATXN7L1, NHSL1, ANKRD11, ALDH16A1, OTX1, CWC22, PHRF1, WNK1, ZNF366, PSKH1, PPP1R13L, KLHL7, TMEM100, SPECC1L, HIPK2, AHCTF1, SMTN, NEK4, DST, KBTBD8, IGLL1, TRIO, MTSS2, OSBPL6, IRS1, KIF26A, CDK13, TENM4, SH3PXD2A, OSBPL10, CDK11B, PRG4, SPATA31H1, GPATCH8, ZNF609, DDX21, DDX50, CACNG3, MLLT3, SH2D3C, STXBP5L, DDX42, ASPH, NDST3, BCL7B, MED19, SCAF8, EPB41L2, SRSF7, TMEM191B, ARHGAP5, CACNA1E, KCNMA1, KCNN2, DDX17, CFAP97, FYTTD1, CYFIP1, EMC7, NDUFA6, SRSF8, MTDH, PLXNB2, WDR27, HEG1, SPHKAP, TNRC18, MITF, EIF4ENIF1, CTTNBP2NL, DACH1, SLAIN1, ZFAT, PPIG, JMJD1C, CIRSR, RPRD2, ANKRD35, MAP3K11, RPAP3, PPWD1, TBX1, CHD8, WNK3, BRDT, ATRX, VAV2, INPP4B, KLHL1, SLC25A24, ANKRD36C, ZFC3H1, MIER1, ING3, APOL3, RHOBTB2, NAP1L3, KCNJ3, SERPINH1, PRICKLE1, CASP8AP2, SPTBN5, SRRM2, SHISA3, MLLT6, ANO1, MYO15A, TCTN3, PKN2, FAM133B, CCDC80, HRNR, SNAPC4, GJA1, NBEA, DMKN, MED26, IL9R, CAMTA2, NUAK1, TDRD15, DCLK2, DYRK1A, BCLAF1, ITSN2, ABI3, GRM5, KRT71, ZNF556, FCHO2, KRT8, NBPF1, SCHIP1, PRP4K, SALL2, ZNF106, OAS1, MEX3B, PPP4R4, TRA2B, ZRANB2, MFAP3L, MBTPS2, ITPKB, DOCK10, IQSEC2, BRWD3, MED12L, CLASP1, PPP1R16A, HOXD4, ERN1, STAC, CDC42EP4, KRT1, FMNL2
